Gene lists read by software from the paper's tables and supplementary files (Rummagene). Names were converted to human gene symbols, whatever the organism studied; row order is not kept.

Genes (73): TGDS, SPR, CBR3, HSDL1, KDSR, HSD17B11, RDH16, DHRSX, FASN, MAT2B, HSD17B2, GFUS, HSD17B6, GALE, HSD17B1, GMDS, FAR1, RDH12, BDH2, NDUFA9, UXS1, DECR2, DHRS7, HSD17B12, RDH10, RDH13, HSD17B8, HSDL2, NMRAL1, SDR16C5, HSD17B13, HSD17B7, BDH1, SDR9C7, DHRS11, HSD11B2, DHRS1, HSD11B1, DHRS9, DHRS7C, HSD17B4, HPGD, HSD17B3, HSD17B10, SDR39U1, HSD11B1L, BLVRB, DHRS7B, HSD17B14, SDR42E2, DHRS13, HSD3B1, DCXR, WWOX, DHRS4L2, HTATIP2, CBR1, DECR1, NSDHL, SDR42E1, DHRS3, RDH11, HSD3B2, QDPR, PECR, RDH5, DHRS4, RDH14, FAR2, HSD3B7, RDH8, CBR4, DHRS12
Column: v1.xml-Table_1-Protein_designation

Paper: PMC2896744
